Paper: PMC13616402
Gene lists read by software from the paper's tables and supplementary files (Rummagene). Names were converted to human gene symbols, whatever the organism studied; row order is not kept.

Column: ADVS-9999-e77970-s002.xlsx-Table_S6-Predicted_Candidate_Driver_Genes_PCDGs
Genes (186): MAPT GTF2B IRS2 ALB CACNA1A ATF2 CEP135 HDAC3 LRP2 BDP1 EXO1 SMARCC2 ITGB1 KAT5 HSPA8 ATF3 TRAF2 FOS CTNNA1 TCF4 PRKCD MAPK14 PIAS1 VCL MED1 ATF7IP CRK SRSF1 SNCA PLCG2 PLEC WNK1 TFAP2A OBSL1 PTK2 ITGA2 CALM3 DLG1 PRKCE HERC2 WNT2 RELA HDAC5 PPP1CA FANCM LRRK2 MCM2 HOXA5 ATXN1 BIRC5 SIRT7 HECW2 IGF2 USP34 IQGAP1 ADGRV1 PTPRJ SPTAN1 NIPBL MDN1 MAPKAPK2 NEDD4 SMC2 WNT1 PTK2B SOX10 CCNB1 PIK3CD HTT SYNE1 HDAC2 KMT2B BMP2 MEF2C SNTA1 FN1 TP53BP1 POU2F2 LRP1 USP7 SPI1 SUMO1 TGFB2 IRAK1 UBQLN4 UBR4 GSK3B PDPK1 FOXA2 PIK3R2 PRKCQ SP1 IFNG IRF1 CCNB2 PIK3CG ATN1 TRAF6 ITGB3 TNRC6A PPP2CA USF1 ACTN2 TARBP2 UBE2I SMC4 APP FLT1 CENPE TERF1 CDK1 CDC42 SMC3 ANXA1 MCM7 SMARCC1 BMP4 KDM5B ACTG1 PIK3R3 NCK2 LYN KAT2A IKBKG HDAC6 FBXW11 SOS1 FYN BTRC SHC1 BATF CKAP5 IRF3 ANLN PAK2 E2F4 TTK STAT1 CHEK1 YWHAG CALM1 FOXM1 JUND TNRC6B GRB2 PAX6 CALM2 SIN3A YAP1 NFKB1 CDK2 TAF1 JUP NR3C1 YWHAZ TPX2 SMAD7 PRPF8 USP24 NEK2 HDAC1 TOPORS BMP7 CDC5L MAPK3 BPTF ACTB RFX5 PRKCA DLG4 EP400 PLK1 TBP CTBP2 SIRT1 CIT PRKCZ CHUK PRPF40A TLN1 PTPN1 TGFBR1 NFKBIA TNRC6C INSR SRF

Column: ADVS-9999-e77970-s002.xlsx-Table_S7-Gene
Genes (20): IKBKG GRB2 PRKCQ CHUK FYN MAPK14 SOS1 PIK3CD NFKBIA STAT1 TRAF6 PIK3R3 NFKB1 RELA IFNG FOS PIK3R2 MAPK3 PLCG2 MAPKAPK2
